Paper: PMC8262167
Gene lists read by software from the paper's tables and supplementary files (Rummagene). Names were converted to human gene symbols, whatever the organism studied; row order is not kept.

Column: Table1.DOCX-0-Target
Caption: Click here for additional data file
Genes (11): DMXL2, FBXO34, GAPDH, GPCPD1, KLHL5, LIFR, MAPK1, NWD2, ONECUT2, PER3, TBC1D1
